Gene lists read by software from the paper's tables and supplementary files (Rummagene). Names were converted to human gene symbols, whatever the organism studied; row order is not kept.

Genes (16): BAK1 BCL2L1 BIRC5 BMP15 CASP3 CCNB1 ESR1 ESR2 FAS GAPDH GDF9 MOS NFE2L2 PRDX5 SOD1 SOD2
Column: ajas-20-0046.nxml--Gene
Caption: reverse transcription polymerase chain reaction (RT-PCR) was performed using the primer sets listed in **Table 1**  Primers used for real-time reverse transcription polymerase chain reactionGAPDHβ-actinGDF9BMP15CCNB1MOSSOD1SOD2PRDX5NFE2L2ESR1ESR2BCL2L1BIRC5FASBAK1CASP3

Paper: PMC7961286
